Paper: PMC5865959
Source: Rummagene, which extracts columns of genes from supplementary tables. Genes are given as human symbols even where the study used another organism, and not in the table's order.

Column: mmr-17-04-4989.nxml--Gene
Caption: the expression in the control group. The PCR primer pair sequences are detailed in **Table I**  Primer sets for reverse transcription-quantitative polymerase chain reaction analysisSHP18s rRNAIL-1βIL-6TNF-αCCL2CXCL1CXCL2IL-4CYP2E1ADH1ALDH2
Genes (9): ADH1A, ALDH2, CCL2, CXCL1, CXCL2, CYP2E1, IL4, IL6, NR0B2
